Paper: PMC12063418
Source: Rummagene, which extracts columns of genes from supplementary tables. Genes are given as human symbols even where the study used another organism, and not in the table's order.

Column: 12864_2025_11636_MOESM7_ESM.xlsx-Sheet1-Supplementary_Table_S5_Information_on_primary_antibodies
Genes (7): ACRV1, DMC1, LYZL4, PRM2, TPPP2, UCHL1, YBX2
